Paper: PMC13572800
Source: Rummagene, which extracts columns of genes from supplementary tables. Genes are given as human symbols even where the study used another organism, and not in the table's order.

Column: bmr.0412.f1.docx-1-Gene_rat
Genes (7): SMAD4, ACAN, BMP2, SMAD3, SOX9, TGFBR2, GAPDH
